Gene lists read by software from the paper's tables and supplementary files (Rummagene). Names were converted to human gene symbols, whatever the organism studied; row order is not kept.

Genes (5): STAT3, EP300, HDAC1, NFKB1, ESR1
Column: ijms-26-05300.nxml-Table_1-Sybol

Paper: PMC12155384
